Source: Rummagene, which extracts columns of genes from supplementary tables. Genes are given as human symbols even where the study used another organism, and not in the table's order.

Genes (24): FOXP3 IRF6 GJB1 PROC CAPN3 TH RB1 HBB HR SHH ABCA4 DBT PAX6 USH2A SELENON FBN1 TGFB3 SOX9 ANKRD26 GATA4 LDLR TERT ALPL BBS1
Column: 13073_2022_1073_MOESM1_ESM.xlsx-Table_S1-Unnamed_6
Caption: of the guidelines on both a common list of 30 diverse variants (Additional file **1**)  Additional file 1: Table S1. Variants used to test usability of guidelines. Table S2. Questions and responses from the UK Association for Clinical Genomic Science (ACGS) meeting. Table S3. Overview of recommendations for all ACMG/AMP rules. Table S4. Accessibility of in silico tools for genome-wide variant prioritisation

Paper: PMC9295495
